Paper: PMC11223365
Source: Rummagene, which extracts columns of genes from supplementary tables. Genes are given as human symbols even where the study used another organism, and not in the table's order.

Column: 12944_2024_2199_MOESM1_ESM.docx-6-Symbol
Genes (17): ADGRE5 ADGRL4 B4GALT1 C9 CDH11 DPEP2 ENO2 HPRT1 ITIH3 LAMB2 LBP MGAT1 RAB14 SHBG SLC38A10 WARS1 YWHAQ

Column: 12944_2024_2199_MOESM1_ESM.docx-7-Symbol
Genes (38): ABCE1 ACACA ANTXR2 APOA1 APOA2 APOC1 APOC2 APOC3 APOD APOL1 APOL3 ARRB1 ARSA C4BPB CADM1 CCT8 COL4A5 EIF3G ENDOD1 FBLN5 FGL2 FLG HRNR KRT10 LAMP2 LCN1 LGALS3BP MMRN2 ORM2 PIGR PNLIP POTEE RAB7A SELENOP SELL SERPINE1 SOD3 TSPAN14
